Source: Rummagene, which extracts columns of genes from supplementary tables. Genes are given as human symbols even where the study used another organism, and not in the table's order.

Genes (197): ZFYVE28, DRICH1, PPP3CA, CR1, SLC30A10, NR3C2, GLIS1, TACC2, CRISPLD1, TBC1D5, ANKFY1, PIP5K1B, DPP6, TNFSF8, TDG, PAX5, NPFFR2, ZBTB7C, SCUBE1, GATA4, JCAD, NUMB, NTN4, NAV2, APTX, HAO2, ACACA, KCNJ4, SUCO, KCNIP4, NRN1, GRM7, C1QL3, WWOX, KSR2, GLT8D2, ZDHHC17, MYO5B, SYN3, PTPRD, FREM2, WBP1L, METTL4, UNC13C, SLC15A1, SUMF1, CHD7, HSDL2, STK24, INSC, RSAD2, TYSND1, TADA2A, RBFOX1, TAFA1, AKAP6, ZFP64, KLHL29, MYO18A, MACROD2, EPB41L3, PSMB2, SLC15A4, SLC38A1, VXN, PPARG, ZBTB40, ATP6V1E2, CTIF, LHX2, CSMD1, GPM6A, LARGE1, GPATCH2, SINHCAF, ME2, BABAM2, SAR1A, ANO4, MAFB, ADAMTS20, GABRG3, LRPPRC, CERS6, UNC13A, NRP1, PYGO1, CYP24A1, LRMDA, ATF6, HS3ST4, CEP43, NMRK1, CSRP2, SMU1, SLC9A8, TRPM3, UQCC2, EHF, CSMD2, OR10G4, FANCI, UFM1, BTBD3, FAM13A, MAP2, AGPAT5, MMP7, CDH8, SLC35F3, MED31, EDEM2, MDGA1, ALDH1L1, PSMA5, CD163L1, OTUD7A, LRRC32, LRRC15, CA10, B4GALT1, FBLN1, PRKCE, ZNRF3, VCAN, VANGL1, FSTL5, FARS2, PARD3B, PPEF2, OLIG3, VTCN1, FAM171A1, CROCC, GALNT14, ST6GALNAC3, TTC8, ARMH1, CNTNAP2, PI3, RFT1, NPY, CYYR1, RTP4, TIAM1, CHRNB2, EEFSEC, SLC25A17, TFAP2D, ARK2C, LAMA1, CDH3, NTRK2, GSTA3, CELF2, KRT82, KCNMB2, DDAH1, DAPK1, SRBD1, THBS4, AADACL4, MYO18B, KCNH1, TCERG1L, SPIN1, ESRRB, MYBL2, DDX4, OPCML, GFPT2, PIK3CG, MROH2A, MYO1B, CCDC9, BPIFB1, GNG12, ANKRD60, GRID2, KCNA2, MAP3K1, SIM1, APBB2, FAM184A, TGFBR3, CREB3L2, UNC79, CTBP2, SERINC5, DMRTB1, XYLT1, DOK5, PALLD, DENND1A, ZDHHC14, IL16, ATP8A2
Column: tp201610x12.xls-Data-Associated_Gene
Caption: Click here for additional data file

Genes (6): GRIA2, GRIK5, GRIK3, GRIK1, GRIK2, GRIA1
Column: tp201610a.nxml--Ionotropic_receptors
Caption: delta 2 (GRID2) variants and BPRS change score (P=1.10 × 10−8, Figure 1 and **Table 3**)  Twenty strongest associations from genome-wide analysisGRID2APTXIntergenicMDGA1SMU1NPYACACATHBS4MROCRISPLD1GLT8D2

Genes (5): GRIN2B, GRIN1, GRIN2A, GRIA4, GRIN2C
Column: tp201610a.nxml--Metabotropic_receptors

Genes (6): GRM4, GRM5, GRM3, GRM1, GRM7, GRM8
Column: tp201610a.nxml--Downstream_signaling

Genes (7): GNAI1, CLN3, DLG4, CACNA1A, ADCY7, APP, RGS4
Column: tp201610a.nxml--Transport_and_secretion

Genes (8): PLCB1, MAPK1, GNAQ, HOMER2, SHANK2, HOMER1, PLA2G6, ITPR1
Column: tp201610a.nxml--Metabolism

Genes (7): SLC17A8, SLC1A1, SLC1A3, SLC7A11, SLC1A2, SLC1A6, SLC38A1
Column: tp201610a.nxml--Unnamed_6

Genes (6): PRODH, GAD1, GLS, GLUL, ALDH5A1, SNCA
Column: tp201610a.nxml--Unnamed_7

Genes (10): ACACA, CRISPLD1, APTX, NPY, MDGA1, SMU1, THBS4, GLT8D2, GRID2, MRO
Column: tp201610a.nxml--Gene

Paper: PMC4872428
